Paper: PMC7014343
Gene lists read by software from the paper's tables and supplementary files (Rummagene). Names were converted to human gene symbols, whatever the organism studied; row order is not kept.

Column: ijms-21-00597.nxml--Co-Stimulatory_Molecule
Caption: cell reactions and their action on effector T cells and Tregs is explained below (**Table 1**)  Co-stimulatory and co-suppression molecules involved in cancer immunity and their activitiesCD80, CD86PD-L1ICOSLCD155CD704-1BBLOX40LGITRLHVEMgalectin-9MHC-II
Genes (8): BTLA, CD226, CD27, CTLA4, ICOS, TIGIT, TNFRSF18, TNFRSF4

Column: ijms-21-00597.nxml--Ligand
Genes (7): CD274, CD70, ICOSLG, LGALS9, PVR, TNFRSF14, TNFSF18
